Source: Rummagene, which extracts columns of genes from supplementary tables. Genes are given as human symbols even where the study used another organism, and not in the table's order.

Genes (16): ATRNL1, GPX6, HDAC4, MGARP, NIBAN1, NYAP1, PARD6G, PEAK1, RASIP1, RSRP1, SEC16A, SNTB2, SNTG2, TLX2, TOLLIP, USP42
Column: 12940_2021_754_MOESM1_ESM.xlsx-METAL_EWAS_results-Unnamed_8
Caption: probes are shown in Table 5; measures of heterogeneity are included in Supplemental Table S**1**  Additional file 1: Table 1: Effect sizes and p-values from individual EWAS of differentially methylated and variable probes identified in meta-analyses at FDR < 0.05

Genes (23): AKAP13, ATRNL1, COMT, EPHA5, GPX6, HDAC4, HNRNPUL1, KREMEN2, MGARP, NIBAN1, NYAP1, PAQR4, PARD6G, RASIP1, RBPMS, SEC16A, SNTB2, SNTG2, TLX2, TOLLIP, TXNRD2, USP42, WDR7
Column: 12940_2021_754_MOESM2_ESM.docx-2-Gene
Caption: performing PCA on the M-Values of the 5000 most variable CpG sites (Supplemental Fig. S**1**)  Additional file 2: Fig. S1: The leading principal components of the 5000 most variable CpG sites across the Chile study’s buccal cell and PBMC samples suggest that within-participant similarity is not a significant source of variability. Fig. S2: A permutation test of within-individual similarity scores identifies one nominally significant pair of samples (p < 0.05). After correcting for multiple testing (FDR < 0.05, FWER < 0.05), no samples are found to be significantly similar. Fig. S3: Q-Q plot of meta-analysis results of differentially methylated positions (DMPs) in PBMC EWAS (i.e., the Chile PBMC study, Bangladesh 450 K study, and Bangladesh 850 K study) adjusted for age, smoking status, cell type proportions, and sex in the Chile studies. Supplemental Table S1: Heterogeneity of differentially methylated positions (DMPs) and differentially variable positions (DVPs) in meta-analyses. DMPs and DVPs (FDR < 0.05) in the PBMC meta-analysis (i.e., including the Chile PBMC study, Bangladesh 450 K study, and Bangladesh 850 K study) and PBMC + buccal cell meta-analysis (i.e., including the Chile buccal cell study) adjusted for age, smoking status, cell type proportions, and sex (in the Chile studies). Supplemental Table S2: KEGG pathway analysis of differentially methylated regions (DMRs) and differentially variable regions (DVRs) in the PBMC meta-analysis (i.e., including the the Chile PBMC study, Bangladesh 450 K study, and Bangladesh 850 K study) and PBMC + buccal cell meta-analysis (i.e., including the Chile buccal cell study) adjusted for age, smoking status, cell type proportions, and sex (in the Chile studies). Pathways significant at p < 0.05 are shown. Supplemental Table S3: Summary of genes containing differentially methylated positions (DMPs) of differentially variable positions (DVPs) identified in meta-analyses in and previous EWAS

Genes (29): BNC1, CALCB, CDH20, CELSR3, FMOD, GJA10, GSE1, HLA-DRB1, HOXA13, HSPB6, IGFALS, LRRC27, LY6G5C, MAMSTR, OXTR, PTPRN2, RAI1, RNF39, RUFY1, SCAND3, SLC16A12, SLC39A4, SNTG2, SYNGR1, TNXB, WNT16, ZDBF2, ZNF155, ZNF875
Column: 12940_2021_Article_754.nxml--Gene
Caption: In regional analysis of the PBMC meta-analysis, 11 DMRs were identified (Table **6**)  Differentially methylated regions (DMRs) and differentially variable regions (DVRs) in meta-analyses. DMRs and DVRs in the PBMC meta-analysis (i.e., including the Chile PBMC study, Bangladesh 450 K study, and Bangladesh 850 K study) and PBMC + buccal cell meta-analysis (i.e., including the Chile buccal cell study) adjusted for age, smoking status, cell type proportions, and sex (in the Chile studies). Genes identified in multiple meta-analyses are boldedLRRC27HOXA13SLC16A12HOXA11-ASNKX2–6FMODCALCBSNAI3-AS1;SNAI3BNC1GUCY1B2MAMSTRZDBF2LOC107985115SLC39A4GSE1RAI1ZBED9WNT16ZNF155TXNRD2;COMT;TXNRD2IGFALSSYNGR1OXTRSNTG2STON1-GTF2A1L;GTF2A1LCELSR3LINC00612;A2M-AS1LOC102723373GJA10RNF39TNXBRUFY1LY6G5CHLA-DRB1CDH20LINC02487PTPRN2ZNF875HSPB6

Paper: PMC8272372
